Paper: PMC5522725
Source: Rummagene, which extracts columns of genes from supplementary tables. Genes are given as human symbols even where the study used another organism, and not in the table's order.

Column: v1.xml-Table_3-Analyte
Genes (7): IL4, CCL2, KITLG, CCL5, IL13, IL6, IL18
